Paper: PMC4077045 (part 1 of 2)
Gene lists read by software from the paper's tables and supplementary files (Rummagene). Names were converted to human gene symbols, whatever the organism studied; row order is not kept.

Column: 1477-5956-12-23-S5.xls-Dataset_2-Protein_Name
Caption: 919 for the phospho-proteomic dataset. After applying these filtering conditions we ended up with 17**5**  Additional file 5Phosphoproteomic dataset. The ensemble gene names of the identified phosphoproteins are listed in column 1, and their relative enrichment ratios in each cell migration mode (Haptotaxis, LPA, PDGF) in columns 2–4. In the following columns a binary matrix indicates protein localization (columns 5–10), protein type (columns 11–25), and signalling pathways (columns 26:235). In column 236, the phosphorylated peptide(s) with phosphorylation site annotation is provided. The index of every phosphorylated aminoacid (Serine:S,Threonine:T,Tyrosine:Y) is indicated in brackets for each peptide, together with the detected change of its mass. The last three columns (237–229) contain the p-values as determined by a ttest comparing the mean enrichment values of the cell protrusion versus the mean enrichment values of the cell body, for each cell migration mode (Haptotaxis, LPA, PDGF), under the null-hypothesis that they are equal  Click here for file
Genes (831): AHNAK2, SRSF9, CAVIN1, IGF2BP3, WAPL, VIRMA, SORBS3, PHIP, ARHGAP35, MTMR2, EEF1D, MAP7D1, MAP1A, FXR2, SRSF6, FIP1L1, CHRAC1, RER1, RIPOR1, AKAP1, MRTFA, NKAPL, NUP98, CALCOCO2, SLC1A5, ABLIM1, CDK14, RRP15, HNRNPA2B1, RPRD1B, LIG1, EPB41L1, PHACTR4, PALLD, TCIRG1, WIZ, UBR4, CDK3, PIP5K1A, MAPK3, MTDH, RSRC2, DPF2, BRAF, RRP9, LATS1, FHDC1, ASPSCR1, THRAP3, LMNA, PPM1G, CTNNA1, SLC9A1, TMBIM1, TJAP1, PGM2L1, ARHGEF1, NOP14, EAF1, AKAP12, MAP1B, ZFR, TOMM70, FBXO30, G3BP2, OSBPL11, EPS8L2, VCF1, BCLAF1, SPTAN1, CMTR1, NCK1, TPR, WDR91, SASH1, KANK1, MSH6, ARMC10, FAT1, ARHGAP24, PPP6R2, SERBP1, CNOT12, ATAD1, SCAF1, DCP1A, TJP1, NUP160, RAB12, PACSIN2, ZC3H13, TRIP10, BOD1L1, ZDHHC17, STRN3, SLC12A4, NCBP1, TRA2B, TACC2, VCL, SUN2, FLNC, NUCKS1, GFPT1, CCDC12, HDAC4, FOXM1, PABIR1, NUFIP2, SIPA1L2, HNRNPU, NCAPH, CIC, PPP2R5D, TAOK3, PSIP1, LIMA1, CALD1, MIA3, HSPB8, GIGYF2, AMOTL2, SRRM1, EHD2, DOCK5, WWC2, GAS7, BAG6, SMARCA4, SF3B1, IRF2BP1, IQSEC1, PSMA3, PWP1, CCDC6, WDHD1, FRS2, PRICKLE2, RIN1, TRIM47, SNTB2, PCM1, GPSM1, EDC4, BRD3, ANKS1A, NCOA5, SRRM2, RALGAPA1, IRF2BP2, KHSRP, GPRC5B, PXN, JPT1, LEMD3, USP15, CCNL1, ITSN1, CDK11A, WDR20, ACIN1, DPY19L1, XRN2, TBC1D4, EPS15L1, KIF13B, IKBKB, JUP, FBXO6, RALBP1, TMCC3, ARHGAP23, ARHGEF2, UFD1, LUZP1, BLTP3B, TAF12, EIF3G, LPAR1, PLCD1, SIK3, LASP1, HUWE1, NHSL2, PDLIM2, BCR, SQSTM1, HDGF, SNX17, NOP58, ANXA2, RABGAP1, LUC7L3, PTPN12, VAMP2, UBAP2, ARL13B, RTN4, SRSF10, PARVA, HNRNPLL, RAF1, ZC3H18, GTF3C3, EPN2, AAK1, TP53BP2, PLEC, SH3PXD2A, TFEB, SYNPO, OXR1, NDRG3, WNK4, EPS15, NOP56, PGRMC1, ADD3, SF1, RANBP2, VPS50, SLTM, SRP72, KLC3, HSPBP1, PACS1, PTPN21, CDC42EP1, ESF1, DNAJC5, PRKACB, PSMD9, STRN, GMIP, GPN1, OTUD4, CNOT2, LGALSL, BIN1, RBM17, HDAC3, KLC4, PGAM1, CDK13, AKT1S1, PRKCD, KRI1, MACF1, HNRNPA1, BAG3, HDLBP, NHSL3, ZFP36L2, ZW10, SIN3A, PRKCA, ARHGAP17, RNF20, TBC1D2B, FAM114A1, TFIP11, FAM13C, HSP90AA1, ING5, RBMS2, STIM2, FAM76B, ARFGAP3, G3BP1, IWS1, HDAC2, RFTN2, ATXN2L, UBXN6, MON1A, EIF4B, NFIX, MAP3K4, CRK, DPYSL2, PHLDB2, TP53BP1, MTA3, RBM15, PLD3, NCOR2, PPP1R12A, PRPSAP2, SAFB2, CHMP2B, GNL3, PYGO2, GSK3B, DHX9, UBAP2L, FXR1, PDIA6, UTRN, PRCC, MCRIP1, JUND, MAPK1, PCNT, CAP1, ZRANB2, TNRC6B, UBE2J1, ARHGEF12, TGFB1I1, TNS3, RRP12, HNRNPA3, STAT3, FNIP1, AATF, IRS2, PLEKHG5, EEF1B2, CCDC88A, PACSIN3, STRIP1, WASL, MINK1, CTNNB1, SNRNP200, RASAL2, SEC16A, SGPP1, ZC3HC1, CTTNBP2NL, TPD52L2, SENP3, OSTF1, DCLK2, XRCC1, REPS1, ERF, POLD3, SEC31A, MYH9, PCBP2, SLC38A10, CTR9, MRM3, ENO2, EIF5B, CDK5RAP2, SEPTIN7, PAK4, UTP18, PUM2, HDAC1, MCM3, NCOA2, ADAM17, TNS2, TBC1D15, RELCH, DST, PRKAR2B, PRP4K, FNBP1L, FBXL20, MICALL2, NAXE, SRSF7, RAD9A, CRTC3, FOXK1, AKAP13, NFIC, ARFGEF2, NIBAN1, AHNAK, DNAJC21, MIA2, PDHA1, LRCH3, ITPR3, GNL1, RPS3, CAVIN2, SNW1, DOP1B, NSRP1, FGD1, TLE3, ABCF1, USP47, MCM2, VPS4B, FLNB, RRAS2, CDK4, IBTK, GRAMD4, CHERP, HMGN1, FNBP4, MDC1, PHLDB1, LRCH1, SEC62, SPTBN1, STAMBPL1, VAV2, DYNC1I2, FRMD6, MINDY1, ASAP2, USP34, YBX3, UBE4B, ARVCF, IGF2BP2, DPYSL3, MON2, CSTF3, POLR2A, UBE2O, TUBA1A, PGK1, CRKL, EVA1B, MYL9, RTKN, SIPA1L3, RAB11FIP1, DCLK1, PRRC2B, STX4, MAP3K7, CWC22, RPRD2, ZNRF2, ATP2B2, RANBP3, COBLL1, CD34, ABCC1, UBL7, PDCD6IP, ALS2, GOLGA5, PVR, ACTG2, SH3KBP1, SCARF2, TNS1, HNRNPK, USO1, MYO9B, HNRNPUL2, PIP5K1C, DENND4C, DAB2, CHD4, ARL6IP6, STK3, PEA15, TRIP11, MAP1S, FAM171A1, PLEKHG3, SLC38A1, CAD, CAV2, PRRC2A, PDZD8, DDX55, PRUNE2, ZDHHC5, ATRX, MYH10, MAP4, ATP2A2, CD2AP, NUMA1, NHERF1, NCAPD2, SCAF11, MARK2, PABIR2, SKIC2, FARP1, CLIP1, GPATCH4, TRIM24, ARHGAP1, CLCC1, NAP1L1, CCAR2, CBX5, PDPK1, SON, CCDC86, PGRMC2, GTSE1, MCRS1, KIAA1143, KTN1, RSF1, MCM6, CAST, BCAR3, AP3B1, CEP170, DIS3L2, TRIO, STT3B, SLC4A1AP, RPTOR, EPB41L2, ASAP1, TOP2B, PDLIM5, PPIL4, ZMYND8, HNRNPH2, ZC3HAV1, CSRP1, NFIB, RPLP2, TMPO, ACACA, SMARCC2, FLNA, MTFR1L, PTPRA, MPRIP, CNOT1, NDRG1, TLN2, DBR1, EIF2S2, RPLP1, MYO5A, USP24, STK4, YBX1, SDAD1, ERCC5, ARFGAP2, EIF3B, FILIP1L, MEPCE, TTC7A, HIRIP3, RIC8A, KDM2A, MYBBP1A, SLC25A18, RMDN3, TFAP4, PI4KB, AKAP8, PRR12, GAS2, NIBAN2, PSEN1, EIF3C, SRPK1, HACD3, ATP2B1, TBC1D10A, RAB3IP, SRGAP3, ERCC6L, SH3BP4, ACLY, USP7, STUB1, SH2B1, ARHGAP12, PCYT1A, COQ9, ARID1A, ACTC1, MARK3, EML6, SRSF11, TCOF1, NUCB1, WNK1, LRRFIP2, GRK6, PATL1, ETV6, CLASP1, NCOR1, SF3B2, CASK, EIF2B5, CTTN, RFTN1, CASC3, PURB, PSD3, BAIAP2, PGM3, FAM171A2, AFAP1, SETD1A, HSPH1, GBF1, CTNND1, RADIL, RPL4, SRSF2, NCAPG, NRBP1, ZC3H4, EPS8, PARD3, ANAPC4, PDS5B, NSUN2, MYOF, NECTIN1, SMARCAD1, KIF1B, SAAL1, SYNJ1, AQP1, HAUS6, PRKD1, MOB1A, PRKCG, NAA15, TTF2, ITSN2, RIPK3, NES, RNMT, CCDC25, ABI1, RPS6KA3, PITPNM1, HLA-C, TRAPPC9, KANK2, NEDD4L, FAM53C, TMCC1, CHADL, EIF4G1, NELFE, PRKAR2A, CTBP2, VDAC1, FN1, NPM1, ANKIB1, APPL1, TOX4, MAPK8IP3, SMN1, ATF7IP, RAB11FIP5, ANAPC1, ESYT2, PCBP1, YTHDC2, ARHGEF7, BNIP2, MICALL1, STEAP3, NEDD4, SOWAHC, LMO7, PTPN14, PDAP1, CAMK2D, PEAK1, PCDH1, EPB41L3, SORBS1, TRIOBP, PALM, IGF2R, VIM, TULP3, EFHD2, BIRC6, ITPRID2, LRRFIP1, PRKAR1A, STK10, P2RY4, YAP1, ARHGAP21, PPIG, PRKAB1, ACTB, AP3D1, NAV1, SH3GL1, LAYN, TRIM28, SVIL, CANX, BNIP3L, PCDH7, TRA2A, HEXIM1, MYO18A, DDX24, PARP4, GAS2L1, ANKRD17, KPNA4, PAK1, PPFIBP1, ACTN2, GRB10, SSRP1, RABEP1, ACKR3, TCP1, DDX54, SPAG9, TWF2, RAPH1, DAP, ZC3H14, PNN, OSBP, IRS1, MRE11, C2CD5, MAP3K2, ATP6V0A2, ERBIN, IMPACT, EBAG9, PRMT3, HCK, LSM14A, ABL2, ARHGEF5, TLN1, APBB1IP, MXRA7, SEPTIN9, ARHGAP5, SIRPA, AFDN, FCHO2, PPP6R1, SLC16A1, OGA, DOCK7, IFT38, CLASP2, TFE3, DBN1, GOLM1, ZC3H11A, NF1, PDCD11, ALB, TMX1, HECTD1, SRRT, SNAP23, KLC2, RBM39, CARHSP1, CDK12, SCAF8, TJP2, ARPP19, INTS1, TCF7L2, SCAF4, HDGFL2, TUBA3C, OSBPL3, SSBP3, BMP2K, USP8, ARHGEF10, BYSL, TMEM237, PDCD4, TRIM56, YTHDC1, ARHGAP31, GAPVD1, DDX21, MAPK14, NMD3, ADD1, ATXN2, RALY, MYADM, POGZ, TSC1, MLF2, WIPI2, SIPA1L1, COMT, SERINC1, CARMIL1, YWHAE, MKRN2, NSFL1C, USP10, MICAL1, NELFB, EEF2K, PTK2, MEF2D, LARP7, VAMP8, FRMD4A, MTRF1, HSP90AB1, CAMSAP1, SCRIB, SRC, SSR1, DKC1, SLK, DYNC1LI1, TMEM87A, KPNA3, RANBP10, OXSR1, PDXDC1, VAMP4

Column: 1477-5956-12-23-S6.xls-Dataset_3-
Caption: then first evaluated proteomic coverage of these specific signaling pathways (Figure 4A,B, Additional files **6**)  Additional file 6List of identified proteins and their correspondence to selected canonical pathways related to cell migration. A binary matrix indicates the ensemble gene names of the proteomic dataset belonging to the manually selected cell migration related canonical pathways according to IPA  Click here for file
Genes (242): WASF2, YWHAH, MAPK3, CSNK2A1, EIF2B2, EIF2B3, AP2A2, CLTC, TNS1, GNG12, MAP2K2, RHOC, DPYSL2, PTPA, EPHB6, PPP2R5D, SNX9, ALB, VIM, PPP3CA, RELA, AP2B1, GNAQ, CYFIP2, TFRC, H1-1, KLC1, TUBB, HSP90AA1, PRKAR1A, KRAS, YWHAG, HSP90AB1, MYL12B, HDAC1, ATP2B2, YWHAE, SRGAP3, ASPH, ACP1, RYR1, EPHA2, COPG1, MYL9, PLCD1, TUBB6, EPS15, RAC1, GNAI2, GNA11, AP2S1, ITGAV, H1-2, PYGB, AKAP8, DUSP3, LDLR, H1-4, TPM2, TPM4, COPB2, MAPK1, TUBB3, ATP2A2, MSN, ZYX, CSNK2A2, CD44, TUBB2B, MYO1E, RACK1, PAK1, FYN, CTTN, ARPC2, ARHGAP1, PRKACA, MAP2K4, LAMTOR3, COPZ1, H3-4, IGF2R, ITGA5, FLNB, GNAS, YWHAB, RHOA, TIMM50, RAB5C, PFN2, AP2A1, HSP90B1, RHOB, AKAP9, CAV1, STAT3, ARPC1B, TTN, PDIA3, ARF4, ACTR3, IQGAP3, PLCB4, TLN2, EXOC5, ACTR2, YWHAZ, PARVB, ARPC4, ARHGDIA, PPP1R7, BAX, PARVA, DNM2, PKN1, EIF2B4, MAP2K1, HGS, CFL1, TUBA4A, AAK1, CDC37, GNAI3, ARPC5L, GDI2, FLOT1, RAB5A, RAB11B, CD2AP, PSMD14, COPS5, H1-5, CRKL, PLXNB2, FLOT2, GNB2, MCU, APEX1, GSN, ARPC5, MAPK14, TUBB4A, TUBA1A, CALM1, DNM1, PPP2R1B, ACTG2, TSPAN6, NCKAP1, RAP1A, ITPR3, PPP1R14B, ATP2B1, AP2M1, IQGAP1, SNAP91, PPP1R12B, PLA2G4A, PTPN11, RTN4, EIF2S1, EIF2S3, CYFIP1, COPB1, YWHAQ, TUBA1C, ACTG1, PFN1, PPP2R2A, HDAC2, EXOC4, ELAVL1, ILK, MYH10, VCL, ARF1, EIF2S2, MYH13, RHOG, GDI1, ITGA6, CAPN2, CAPNS1, ACTN1, GNA13, MYL6, PPP1R12A, CAPN1, RAP1B, PIK3CA, RALB, PCYOX1, CAVIN1, FLNC, EPHB3, ITGB1, DAB2, ARF6, USP9X, HSPA8, CFL2, ROCK2, MYH9, EXOC1, COPG2, COPA, CDH5, GNB1, TUBB2A, PPP2R1A, PPP1CB, TLN1, AP1B1, CDH2, RDX, ARF5, ACTN4, ADD1, PRKAR2B, EZR, ARPC3, SDCBP, RAB7A, ARHGDIB, VASP, PLCB3, HLA-B, CALR, RHOT1, EIF4E, EIF2B1, PXN, GNAO1, PPP1CA, CASP3, SRGAP2, RRAS2, CSNK2B, HIP1, COPE, AKAP12, FLNA

Column: 1477-5956-12-23-S4.xls-Dataset_1-Protein_Name
Caption: conditions we ended up with 1757 unique protein identifiers for the proteomic dataset, and 87**4**  Additional file 4Proteomic dataset. The ensemble gene names of the identified proteins are listed in column 1, and their relative enrichment ratios in each cell migration mode (Haptotaxis, LPA, PDGF) in columns 2–4. In the following columns a binary matrix indicates protein localization (columns 5–10), protein type (columns 11–24), and signalling pathways (columns 25:225). The last three columns (226–228) contain the p-values as determined by a ttest comparing the mean enrichment values of the cell protrusion versus the mean enrichment values of the cell body, for each cell migration mode (Haptotaxis, LPA, PDGF), under the null-hypothesis that they are equal  Click here for file
Genes (1689): MCM4, PYCR2, SSR4, LRRC40, RPL30, SLC25A3, ME2, ADRM1, APRT, MYCBP, USP9X, ITGA5, STOM, LMAN2, PGK1, EIF4G2, PDIA4, UPF1, TTI1, SEPHS1, TM9SF3, ITGAV, TRRAP, AKAP8, EEF1E1, QDPR, PSMA6, NOL11, TIMM50, YKT6, SLC25A6, COL1A1, TCEA1, VPS4B, HCFC1, CHL1, PRDX3, DDX5, TECR, MAPK3, ARF6, BTF3L4, BRIX1, ANO6, NIFK, EBNA1BP2, HADH, A4GALT, NPLOC4, CALU, PLXNB2, CLTC, TSLIG3A, FABP5, UBE2K, EIF3H, SNU13, UBE2N, G6PD, JPT1, DRG1, ESD, MAN2A1, TAGLN, CD44, KRT10, HNRNPA2B1, NQO1, NSUN2, PEPD, TPP2, RPL7A, MCC, SCAF8, ZBED4, DUT, PABPN1, EIF5B, STOML3, DHCR24, IMPDH2, DISP1, PSMC5, ELAVL1, EPS8L2, UCHL5, PRRC2C, AHSA1, NUMA1, EIF3E, PPM1G, IMPA1, HMOX1, EVC2, TSPO, CLIC1, COPE, UBA1, HSPA8, IK, GRN, BUB3, RHOB, GFUS, CBX3, GMPS, ARHGAP1, ATXN10, PREP, MAP2K3, RRAGA, POLDIP2, SOBP, EEF2, SRP68, PTGS1, TNPO1, IDE, EPHX1, MYCBP2, DCPS, ANXA5, PDIA6, TXNDC5, CYB5B, PLAA, GNAQ, TOM1, ACACA, EPHA2, CYB5R3, FMO5, RPS7, HSPA1L, UGDH, ACTR3, MAPK14, SRRM2, RNH1, LMNA, RCC2, COL6A1, RPL18A, CSRP2, CPD, EIF3I, PRMT1, COPS3, NUCB2, ACADSB, RRAGC, CNN2, BAX, CHORDC1, DNAJA1, HOOK3, TRA2B, IARS1, ACBD3, MAP2K2, SPECC1, ADNP, UMPS, PRKRA, ARHGDIB, EIF2S2, LY6S, EIF4E, UAP1L1, HNRNPR, ILK, CAVIN2, CELF1, PPP2R1B, ZYX, XPO1, IFITM2, PPP2R1A, PRDX4, CAV1, ANP32A, MTCH1, UQCRFS1, PCBP2, PAK1, CCDC88C, COPB2, KRT9, ALDOA, TUBB2B, MOCS3, CD2AP, PRKACA, FSCN1, DHX9, DDR2, SRM, NCSTN, TUBA1A, NSDHL, MTA2, COPG2, AHNAK2, PDIA3, CSTB, DPM1, STAM2, SEC14L1, TMED9, ARL8B, RPL32, MT-CO2, U2SURP, PTBP1, FASN, PSMB1, PHB2, EIF2S3, IPO9, ATP5PD, NUBP2, SRSF7, MKI67, SGTA, ECHS1, ASPM, CYCS, CSMD3, EIF3F, GANAB, CPSF2, ERH, ARL1, CDC37, EFTUD2, FAM234A, SHMT2, MVP, GALNT2, PGM3, EIF2B1, U2AF2, FLNA, RNPEP, VBP1, EFHD2, PSMD3, CBR3, COPS5, HSPBP1, ADK, CTBP1, RPS14, ELP1, SNRPD2, MTAP, PRDM2, SNAP91, INPP1, USP39, DDX6, AP1G1, SLC25A10, PFAS, MAPK1, CEP162, TJP2, VAT1, GSN, NUP155, TBL2, LYPLA1, EPS15, CHD7, PELP1, STX4, MECR, PSMB6, VDAC3, MAPRE1, GNAO1, UQCRC1, MYH10, DNAH10, GNG12, TRAP1, SH3BGRL3, PRPF19, NUDT21, GRPEL1, HSP90AB1, CAPG, TOMM22, MCU, ARF1, GSPT1, RPL37A, RRBP1, KANK2, EZR, CORO1B, NONO, SH3GL1, RPS13, RAP1A, BZW2, LNPK, ERGIC1, DNM1, ETFA, RAB14, SSRP1, PRPSAP1, CSNK2A2, ACAA2, FBLN2, CD9, SCARB2, COTL1, PSAP, RBBP4, CNN3, GSR, PCMT1, CPNE3, CA14, OSTF1, G3BP1, NUB1, SAR1A, ATP5MG, OXSR1, EMC8, GPATCH1, ITPR3, CRKL, PLP2, COPG1, PRDX1, AIDA, SRSF3, SPR, TIMM44, LTA4H, NPM3, ATP5MK, ARPC4, PDAP1, XRN2, ADSL, TXLNA, EWSR1, RPS9, TTC4, HSPA4, AGO3, DCTN4, SPARC, GOT2, OGT, AP2A2, CKAP4, SLC2A1, ACOT2, BAG2, KPNA6, RPL35A, SAMM50, MXRA8, PSPH, PTPMT1, HYOU1, UROD, AHCYL1, HNRNPD, PDCD5, CCT6B, RAP1GDS1, VPS13A, RBM3, SF3B3, RUVBL1, OBSCN, ASF1A, TNPO3, VIM, ACLY, REEP5, TXNRD1, PTGR1, CAPZB, ELAC2, BCR, DNAJA2, PSMD6, DEK, PLOD2, CFAP58, RBBP7, RPL7L1, NHP2, UBTF, DUSP3, NFS1, SEC61A1, ACO2, PDLIM5, RPL7, CSPG4, TNS2, USP7, SF3B1, FAM120A, FKBP9, MDH2, LGALS1, RRM1, PSMD7, CFL2, IDH3B, PTGIS, RPS29, RCN1, SRPRB, AACS, DDX1, BAG3, HSPA1A, MCM6, ATP2B1, CROT, KBTBD6, PSMD8, RPL8, XPO5, SQLE, RPL5, NDUFS1, FHL2, PAFAH1B2, CLNS1A, PSMD5, PLCD1, H1-4, SSR1, PLOD3, ALMS1, BAG6, DNAJC3, PALM, GORASP2, DDX19A, PHGDH, HARS1, GAMT, SNX4, SCPEP1, RBM14, DDX21, MSN, DAZAP1, COL1A2, APOOL, PRKCSH, TCOF1, PFN1, ARF5, FXR1, RPS24, SH3BGRL, BTF3, VPS26A, UBE2D2, NEDD8, JMJD1C, SOD2, YWHAG, ACP1, ATP1B3, JAML, ANP32B, TFRC, PDLIM1, GNA13, DPYSL2, PPIC, VPS29, DNPEP, PRPH, HSPA4L, YWHAZ, SLC1A4, TYMS, FTL, KCNAB2, PLA2G4A, SAE1, WDR82, SNRPD3, ALYREF, NACA, FDPS, PRDX2, TMX3, CSNK2B, EIF4B, NAP1L1, EIF3C, SURF4, ARPC3, PTGFRN, BCAT1, HNRNPDL, MYADM, RANBP2, DHX15, ALDH7A1, ARX, GLRX3, PTPN11, NPTN, CAPRIN1, THY1, MYL12B, CANX, TUBA1C, HSD17B10, MVK, STK10, DBI, PTGES3, RAB35, MON2, EIF2B2, SPTAN1, MAP1LC3B, UBXN1, EIF4G1, PPP3CA, KHSRP, VARS1, DNAH2, LSS, YWHAB, HSPD1, PSMC4, EHD1, RPL13A, PDS5A, LMNB1, DNM2, TOR1AIP2, ARL6IP5, RAI14, AK1, PSMD14, COPS8, COX6B1, ABCC1, NRDC, SAFB, DCAF13, MMS19, PSMC1, SPTB, RPN1, CWF19L2, SCRIB, GOSR2, GFM1, ATP6V1H, HGS, SDHB, HIP1, NDUFA8, PLS3, DDX18, TPI1, AIMP2, RHOG, NMRAL1, SEC23IP, SLC25A4, LBR, CPNE1, GOT1, ASAH1, ETF1, UEVLD, MAOA, SPTBN2, ATP5PO, PKN1, UBE2I, SRRT, USP14, MOGS, DNAJB11, UBXN4, LAMB1, DDB1, FERMT2, XIRP1, RHOC, ALDH16A1, YWHAH, RPL18, ERLIN2, CAT, DLD, ACTR2, IDH3A, HEATR3, ARFGAP1, MTHFD2, DYNC2H1, DUOXA1, RPS16, RAB1B, ENO1, UBQLN2, FEN1, RAB5A, EIF3L, LDHB, PICALM, ATP5F1C, RUVBL2, ACTR1B, HSPA5, KHDRBS1, LRBA, RIC8A, TXNDC12, ATP5MF, ATP6V1B2, IGF2BP3, SNRPB, FARSB, AKAP9, FAF2, RPS10, RAB21, ACAD8, OLA1, CAVIN3, BSG, VDAC1, MAP4, RPL23, TSPAN6, KCNT1, CD47, DCTN1, SF3B2, NCAM1, AP3D1, SNRNP200, THOP1, ANKFY1, TGM2, HK1, PTPA, SPART, GLUD1, VAPA, XPNPEP1, EPPK1, RPS27L, ENO3, NOMO1, DPP9, AIFM1, USP36, ITGA6, MAP2K1, STAT3, PDZD2, CAPNS1, MACF1, SCAMP3, NPC2, SNX2, ANXA7, DDX39A, TTLL12, SRSF1, GLS, ABCE1, SUN2, CTSV, PAPSS2, SEPTIN8, DNAJC13, TRIM28, EPB41L2, PCDH9, AQP1, SGPL1, USP4, EIF2B4, GNPDA1, SLC39A7, ADSS2, GRB14, COMT, PSMA5, FKBP8, CCT3, UTRN, VPS35, IQGAP3, FRMD8, CTNND1, CTSD, NCF1, RPS5, HTRA2, PRPF6, ARPC2, PPP1CB, CTPS1, PTGR3, SNRPA, FKBP1A, EIF3G, WDR1, RAB18, PUM3, MAT2A, LAMTOR3, COX5A, CRLF3, RPL22, LSM3, RPL14, TXN2, KDM1A, H1-1, TPM4, ATP1A1, DHFR, PDCD6, PGAM1, CLINT1, RPSA, HAT1, RAB11B, KRR1, SPCS3, KMT2A, SF3B4, CPSF6, SRP9, DLAT, ACADS, MTPN, CDH5, CCT7, NNT, SDF2L1, ACADVL, PSME1, PTCD3, PFKM, ACAT1, CYB5R1, AKR1B15, TMPO, SPTLC2, COPZ1, SF3A1, APEX1, COX4I1, EIF3M, ABHD14B, API5, GNAI3, ATP6V1E1, SYNGAP1, NUCLEOLIN, ERP29, NPEPPS, RAE1, UGGT1, CD81, PPP1CA, SNRPG, MVB12A, PCNA, SHMT1, TUBB, RACK1, RAB8A, ATXN2L, CRYAB, ELOB, LANCL2, EIF4H, FLNC, POLR1C, PDHB, KLC1, VPS36, NAT10, RPL27, GRSF1, ITIH4, CYFIP1, PPP1R12B, ALDH18A1, EEF1A1, PPP1R14B, FAM114A1, RAN, ANP32E, CIAPIN1, ANXA6, PGLS, SLX4, KIF5B, GMFB, ALDH1L2, PGM2, LAMP2, FUT8, TXNL1, PPP1R12A, AIMP1, LDLR, SRP14, LPP, VCL, PRPS1, UFL1, MTHFD1, CFL1, PLCB3, VWA5A, STT3A, LMF2, HNRNPL, PPIA, TRADD, S100A11, H4C16, PSMD13, SF1, ATAD1, PRKAR2B, HSD17B4, ATOX1, NME2, PSMD4, FARP1, YBX1, PITPNA, ERP44, ATRX, PSMG1, CYP20A1, CALR, RPS11, PNN, RSF1, PSMB4, SNX9, CYP51A1, HNRNPH2, PSMC2, MAP2K4, RBM39, ALDH9A1, RPL38, CCT8, HNRNPAB, CBX5, PDCL3, CS, CLIC6, YWHAE, PFN2, RTN4, DPP7, NCAPG, GDI2, TMEM33, RNPS1, NAP1L4, PEBP1, UBE2M, EXOC4, NIBAN2, OXCT1, BCAS2, LIG1, ITPA, RASA3, MYOF, FUBP3, TAGLN2, SORD, CUL1, DLST, PSMA4, COL4A4, TALDO1, ARF4, NAA15, SLC25A24, CDC42BPB, UQCRQ, TXNDC17, ROCK2, RAB7A, FLII, ASPH, FAF1, ATP5ME, CALM3, RHOT1, USP47, ACSL4, PRKAR1A, ACTG2, SPTBN1, RPL10A, MRPL12, NUP37, IQGAP1, IGF2BP1, MCM7, UAP1, WASF2, COPS6, STX5, SLC25A12, LGALS3, SEC13, TUBA4A, DAB2, DAPK1, SNRNP40, SRI, NUDC, RPL4, FKBP4, CCT4, FAM114A2, FLOT1, ACTN4, CTNNA2, C1QBP, INSRR, UBQLN1, SMCHD1, CMPK1, APPL1, RPL12, ARPC1B, SAMHD1, CAP2, SLC6A6, PIGS, ZMPSTE24, SDHA, ADH5, NOP58, RAB5C, TUBB2A, TPT1, MBOAT7, GAS7, HCCS, TSLIG3B, AHCY, HNRNPH1, NDUFA10, IPO5, PLEKHA6, ATP2A2, OSTC, PSMC3, SNX27, STXBP1, HNRNPA0, RRAS2, XDH, RAD23B, HSD17B12, DDX3X, SPAG9, RARS1, EEF1D, CAP1, SF3A3, DNAJC10, SLC7A1, DYNC1H1, CLDN8, MRPL22, RPS20, CLPTM1, NUCB1, ATP2B2, FECH, POR, GLRX5, PSMC6, COXFA4, XAB2, KRT1, LRRC59, CSDE1, DNAH3, DOCK7, RPS4X, CORO1C, TRA2A, TUBG2, IMMT, NSF, RDX, ANXA11, CACYBP, PTBP2, SCN2A, DSTN, EPS8, PDCD10, THRA, NARS1, NUP50, SRGAP2, GLG1, PABPC1, COL3A1, LARS1, NDUFB7, UQCRC2, HMGB2, NAPA, BIN1, PAFAH1B3, PACSIN2, DYNC1LI1, RAB10, PDCD6IP, PLS1, IPO4, CUL3, RPS28, RWDD1, FNTA, SRSF6, ANXA1, HIF3A, PTPN23, ACAT2, RPL31, VWA2, KPNA4, H3-4, DOCK5, H2AC19, SIPA1L1, SLK, RPL28, NCBP1, GSTO1, DNAH8, ETFB, EPHB6, COLGALT1, GPD2, GPI, CPQ, FLNB, KRT5, GART, NDUFA9, IPO11, VASP, EIF5A, IQSEC1, CCT2, PPP1R7, TWF2, USO1, TSN, SF3B6, AP2A1, RPS3, PSMB2, USP9Y, HIBADH, HMGA1, HSPA14, S100A10, HSP90B1, TPD52L2, SCP2, IPO7, ACTG1, LDHA, ENOPH1, ALG2, FARSA, OXR1, TNS3, SRGAP3, RPL22L1, PLIN3, PMPCA, PCBP1, EFEMP1, PIN1, TNS1, MYO18A, SF3B5, FYN, DYNC1LI2, EIF3J, ACO1, ENO2, TSFM, GET3, PTMA, MATR3, COX5B, NSFL1C, H2AZ1, PIK3CA, ARFGAP2, CSNK2A1, CTSA, ABCF2, RRP12, MPP1, BCAT2, ASNS, EIF2A, EIF3B, VCP, GNAS, SEC22B, TLN2, POLR2B, MRPS22, STRAP, RPL13, MCM2, ANXA3, PSMA3, EIF6, EMD, PUF60, NUTF2, LAMP1, PPIB, BLVRB, AP2S1, SSB, UBA3, THUMPD1, MYH15, PC, EIF4A3, GAA, ANXA2, EIF3A, OCIAD1, POLD2, RYR1, PYCR3, H1-5, PARK7, THRAP3, AP2M1, TLN1, SNX3, SQSTM1, VDAC2, FBL, CNOT1, RPN2, CLASP1, NOLC1, ERLIN1, SEC24D, RPS15A, COX6A1, EPHB3, OTUB1, TMEM43, RELA, EHD2, ARFIP1, EXOC5, LMNB2, ADD1, MLKL, TRNT1, TUBB6, ACADL, ATP6V0C, FUS, AARS1, PSMD12, WDR35, EEF1G, AP2B1, CDK9, PACSIN3, ARIH1, TUFM, EPS15L1, EEF1B2, MRPS31, PSAT1, FAM162A, ARPC5L, PRKAA1, AP1M1, NUP62, CSTF1, YWHAQ, PGD, CSTF3, SERPINB1, RANBP1, CD34, RALB, RIN1, TMCO1, GOLIM4, SEC31A, BPTF, HNRNPM, TFIP11, SWAP70, KPNA3, CAND1, METAP1, RPS23, VAMP8, RCN2, SERPINH1, CISD1, ANKRD17, DKC1, RELCH, MRPS26, GFPT1, ANTXRL, FDFT1, MTMR2, COL24A1, PRPF8, CHD4, RECQL, CAV2, WASHC4, ATL3, DAP3, ACOT7, GNB2, BPNT1, BANF1, RPL11, PDCD4, ITGB1, MCM5, PNP, SUB1, RO60, ALDH2, DYNC1I1, SMARCC2, CLIC4, CPT2, TBC1D15, CCT6A, IVD, SND1, PPP2R2A, ATP5F1B, ALB, AKR1B1, MYO1B, GUCY1B1, SEC23A, PTBP3, AK2, CYFIP2, SERBP1, GALK1, PRDX5, PSMA2, GMPPA, RAP1B, RAB2A, MYL6, STEAP3, PSMB7, EIF4A1, CNOT12, IDI1, HEATR5A, CYC1, LRRC47, AK3, ALAD, SCFD1, PPP6R3, LAP3, RPE, EIF2S1, MYBBP1A, BASP1, RAB1A, HDAC1, MYO1G, MRPL10, TARS1, DDAH1, ESYT1, FANCG, CDK6, HSPH1, EIF5, PA2G4, PHB1, DPYSL3, RPS3A, NOP56, P4HB, RPA1, CBFB, CDAN1, AKR7A2, ECI1, PAPSS1, OGA, WARS1, TOM1L2, HADHB, DDX17, AKAP12, KDM3B, BCAP31, PFKL, GLOD4, UBAP2L, NT5C, MSH2, MCM3, DBNL, PITPNB, TRIOBP, HSP90AA1, ABCF1, PSMB3, GSPT2, GBF1, FAR1, OGDH, GRIK3, NAA50, IFT22, HNRNPK, CAVIN1, HDLBP, DARS1, SFXN3, FTH1, NMT2, CDK1, MAPRE2, ACTL6A, SDHC, ABCD3, TMX1, PARVA, CAPN1, NCAPD2, MT-ATP8, SEPTIN14, NCKAP1, DYNLL1, GRWD1, SNRPA1, KIF18A, HSPA9, SUPT16H, PSMB5, LNPEP, HINT1, CSE1L, CEP95, NSD1, NME1, RPF2, FH, RPLP2, CAPZA1, KAT2A, LYPLA2, AKR1A1, LUC7L2, NUP133, KRT2, SEPTIN7, MYH13, LONP1, ZFR, MACROH2A1, SYNCRIP, MMUT, STIP1, TPM2, DCTN2, PGRMC1, PSIP1, KPNB1, METAP2, SLC3A2, SMC2, NUP98, RPL36A, CPT1A, SEC11A, AHNAK, RPLP1, SYNE1, SERPINB6, CYB5A, ATP6V1A, ARPC5, TUBB3, GSTA4, HECTD3, FHOD1, PITRM1, CAPN2, PCYOX1, ARHGDIA, AP3M1, PKM, STK24, STT3B, PPID, CDH2, LOX, SMC1A, DCLK1, COPA, PPFIA3, S100A4, ACADM, BZW1, SUPT6H, TWF1, TTN, TMED5, NMT1, GSTM1, NAXE, PLEC, TBCD, SF3A2, ENDOD1, SUCLA2, TARDBP, EIF2B3, MDH1, PDIA5, LRPPRC, BCLAF1, ATP5F1D, NFU1, RPL26, CNOT9, S100A6, MRPL45, SEPTIN11, NUDCD2, WDR12, SKIC8, STOML2, MT-ATP6, GSTM5, AKR1E2, EMC1, RPL6, MTHFD1L, SEPTIN10, PSMA7, FKBP2, LRRFIP1, MBTPS1, MAP1S, LIMA1, SNRPD1, ACTN1, STK31, PDXDC1, RCN3, CD320, CCDC47, SLC25A1, RTN3, NEDD4, SMC3, COPS4, LXN, BAZ1B, RAVER1, SEPTIN9, HNRNPA1, STK3, TJP1, COL22A1, LMAN1, UGP2, EEF1A2, RPLP0, CTSB, GRB10, HADHA, MYO1D, TTC33, AP1B1, CSRP1, SRSF5, NDUFAB1, AP3B1, HINT2, COPS2, KPNA2, PURB, CD63, ZNF407, EXOC1, CTTN, ST13, CHADL, FUBP1, TMED7, CARS1, TCP1, ERMP1, ERCC6L, MTCH2, RFC2, NDRG1, SFXN1, PSMD1, BLMH, ATP5F1A, ARAP3, ATIC, LRP1, NOP2, CLEC3B, TBCB, TRIM47, CTNNA1, EMC2, ABCB11, RPIA, TMED2, RSU1, EPRS1, SMARCA5, DERL2, PPP6C, SDCBP, S100A13, SQOR, MPST, TULP4, KPNA1, PPP2R5D, H2AC21, RPS21, COPS7A, EPS8L1, KARS1, HNRNPU, KRT78, IGF2BP2, MYO1E, PYGB, EIF3K, UBE2V1, CUL4A, PDXK, SRSF2, TMOD3, BPNT2, EIF3D, PCK2, PXN, CAST, GNA11, PARVB, HNRNPC, USP5, LGALS9, SCAF1, IDH1, GCAT, SUGT1, PPFIBP1, MAP6, SUCLG2, TKT, NXF1, ARHGAP28, IDH2, MGST3, DYNLL2, OAT, TMED10, KRT85, PLCB4, DBN1, AAK1, PDHA1, TOMM40, SACM1L, ELOC, NCLN, IGF2R, EHD4, ACTR1A, PSMD2, RPS8, CAPZA2, COL5A2, ENTPD4, GDI1, PSMD11, NDUFV2, PAICS, GSTP1, CAD, MYH9, COPB1, HLA-B, RAC1, ACOT9, P4HA2, ATP5PB, ARFGEF1, HDAC2, MANF, YARS1, HMOX2, KRAS, HNRNPF, HMGCS1, RPL10, UQCR10, OSBPL9, DDOST, RHOA, HNRNPLL, GCN1, SRSF10, IDH3G, MTREX, MYL9, GNB1, SEC23B, VAMP3, FLOT2, TXN, ATP6V0D1, NUP93, IGBP1, FDXR, CCT5, MIF, GNAI2, H1-2, PPA1, CASP3
